Gene lists read by software from the paper's tables and supplementary files (Rummagene). Names were converted to human gene symbols, whatever the organism studied; row order is not kept.

Genes (5): TNF, GAPDH, IL6, SLC40A1, HMOX1
Column: antioxidants-11-01596.nxml--Gene_Human
Caption: Search Tool, NCBI, NIH, considering the shortest amplicon proposed (primer sequences are shown in **Table 1**)  Primer sequences used to assess gene expression in human cellsHO-1DMT1FPN1IL-6IL-1βTNFGAPDH

Paper: PMC9405239
